Paper: PMC3766266 (part 14 of 105)
Gene lists read by software from the paper's tables and supplementary files (Rummagene). Names were converted to human gene symbols, whatever the organism studied; row order is not kept.

Column: 1476-4598-12-70-S6.xlsx-c2_all_v3_1_symbols_7ARACNE_FAe-PKM2
Genes (2384): A2M, AADAC, ABAT, ABCA1, ABCB1, ABCB8, ABCC4, ABCD1, ABCF1, ABCG1, ABCG8, ABHD12, ABHD6, ABHD8, ABL1, ACACB, ACADM, ACADSB, ACAT2, ACER1, ACHE, ACKR3, ACKR5, ACO1, ACOT6, ACP3, ACP5, ACSBG1, ACSL5, ACSM5, ACTA2, ACTB, ACTC1, ACTG1, ACTN1, ACTN3, ACYP1, ADAM8, ADAMTS1, ADAMTS2, ADAMTS7, ADCY3, ADCYAP1, ADD3, ADGRD1, ADGRE1, ADGRF1, ADH1A, ADK, ADM, ADORA2A, ADORA2B, ADPRM, ADRA2A, ADRB1, ADSL, AEBP1, AEN, AFF2, AGAP2, AGO1, AGO2, AGPAT3, AGRN, AGT, AGTR1, AHI1, AHNAK, AIF1, AKAP11, AKAP12, AKAP5, AKAP6, AKAP9, AKIRIN2, AKR1C3, AKT1, AKT2, AKTIP, ALAS1, ALB, ALCAM, ALDH2, ALDH3A2, ALDH3B1, ALDH5A1, ALDH7A1, ALDOA, ALG2, ALKAL1, ALOX12, ALX1, AMACR, AMPD1, AMPD2, ANAPC16, ANGPT1, ANK1, ANK3, ANKRD1, ANKRD11, ANKRD29, ANKRD36B, ANXA2, ANXA5, AOAH, AP1B1, AP2A1, AP2A2, AP2B1, AP2S1, AP3S1, APBA2, APC, APLNR, APOC1, APOL4, APOLD1, APP, AQP4, AR, ARAP2, ARC, AREG, ARF1, ARFGAP1, ARHGAP30, ARHGAP35, ARHGAP4, ARHGAP9, ARHGDIA, ARHGEF18, ARHGEF25, ARHGEF28, ARHGEF5, ARHGEF6, ARHGEF9, ARID1B, ARID3A, ARIH1, ARK2N, ARL4C, ARL5A, ARMC8, ARMCX1, ARPC3, ARRB1, ARSB, ARSI, ARSK, ARTN, ASAH1, ASAP1, ASB15, ASB4, ASB8, ASS1, ASXL1, ASXL2, ATF1, ATF3, ATIC, ATM, ATOH8, ATOX1, ATP10A, ATP11A, ATP11B, ATP1A3, ATP1A4, ATP2A2, ATP2B1, ATP2B3, ATP5F1C, ATP6V0A2, ATP6V0C, ATP6V0D2, ATP6V0E2, ATP6V1A, ATP7A, ATP8A1, ATP9B, ATRN, ATXN7L1, AURKA, AVP, AVPI1, B2M, B3GALT4, B3GNT5, B4GALT1, B4GALT2, B4GALT6, BABAM2, BAG2, BAK1, BANF1, BAP1, BARD1, BASP1, BAZ1B, BBC3, BBS7, BBS9, BCL10, BCL2A1, BCL2L1, BCL6, BCL7B, BCR, BDH1, BDNF, BET1, BEX2, BGN, BHLHE40, BHLHE41, BID, BIN1, BIRC3, BLNK, BLVRB, BMP4, BMPR1A, BMPR2, BMS1, BNIP3, BNIP3L, BPGM, BPTF, BRAF, BRK1, BROX, BRWD1, BTBD2, BTG1, BTG2, BTN3A3, BTRC, BUB1, C14orf132, C1QBP, C1QC, C1QTNF6, C1QTNF8, C1R, C2CD2, C3, C3AR1, C4BPA, C5orf15, C6, C6orf15, C8A, C8B, CA12, CAB39L, CACNA1C, CACNA2D3, CACNB3, CADM1, CALD1, CALM2, CALML5, CALU, CAMK4, CAMP, CANX, CAPRIN1, CARM1, CARS1, CASP3, CASP6, CASP7, CASP9, CAV1, CBLB, CBS, CBX2, CBX4, CBX5, CCDC28B, CCDC68, CCL13, CCL15, CCL2, CCL5, CCL7, CCM2L, CCN1, CCN5, CCNA2, CCNB1, CCNB2, CCND1, CCND3, CCNE1, CCNF, CCNG1, CCNI, CCPG1, CCR2, CCR6, CCT6A, CCT8, CD151, CD160, CD164, CD177, CD1E, CD200, CD22, CD226, CD24, CD27, CD28, CD36, CD38, CD4, CD40, CD44, CD7, CD72, CD74, CD79A, CD79B, CD81, CD99, CDC14B, CDC23, CDC25B, CDC27, CDC42, CDC42EP2, CDC42EP4, CDC45, CDC7, CDCA2, CDCA7L, CDH11, CDH2, CDH26, CDH3, CDH5, CDH8, CDK1, CDK13, CDK2, CDK4, CDK5, CDK8, CDKN1A, CDKN1B, CDKN1C, CDKN2A, CDKN3, CDX1, CDX2, CEACAM1, CEBPA, CEBPB, CEBPD, CEBPG, CELF4, CEMIP, CEP135, CEP55, CERS5, CETN2, CFH, CFHR1, CFTR, CGA, CGREF1, CHAF1A, CHAT, CHCT1, CHD1, CHD7, CHI3L1, CHMP2B, CHN1, CHRDL1, CHRNA3, CHRNB3, CHST12, CIAO1, CIAO2A, CILP, CIRBP, CITED2, CKB, CKS1B, CKS2, CLASP2, CLDN15, CLDN3, CLDN6, CLDN9, CLEC10A, CLEC18A, CLIC4, CLN3, CLN6, CLSPN, CLTB, CLU, CMBL, CMTM8, CMTR1, CNOT4, CNTF, CNTN2, COA3, COL11A2, COL13A1, COL17A1, COL18A1, COL3A1, COL4A2, COL4A3, COL4A4, COL5A1, COL5A2, COL6A1, COL8A2, COL9A1, COP1, COPZ1, COQ3, CORO1A, CORO2B, COTL1, COX7A2, COX7A2L, COXFA4L3, CPEB1, CPED1, CPLX2, CPM, CPOX, CPZ, CR2, CRABP1, CREB1, CREBBP, CREG1, CREM, CRIP1, CRKL, CRTAP, CRYAB, CRYBB2, CRYZL1, CSE1L, CSF1, CSNK1A1, CSRNP2, CSTF1, CTLA4, CTNNB1, CTNND1, CTNS, CTPS1, CTSB, CTSC, CTSG, CTSH, CTSK, CTSL, CTSO, CTSS, CUBN, CUL1, CWC27, CX3CL1, CXADR, CXCL1, CXCL10, CXCL11, CXCL12, CXCL17, CXCL2, CXCL6, CXCL8, CXCL9, CXCR3, CXXC1, CYB561, CYC1, CYP11B2, CYP19A1, CYP1A2, CYP24A1, CYP2C18, CYP2C9, CYP2E1, CYP2J2, CYP3A7, CYP4A11, CYP51A1, CYTH1, CYTIP, CYYR1, D2HGDH, DAB2, DAG1, DAPK1, DBF4, DBNL, DBP, DCLRE1C, DCN, DCP1A, DCTD, DCUN1D4, DDB2, DDC, DDI2, DDIAS, DDIT4, DDT, DDX19B, DDX41, DDX6, DEF6, DEFA4, DEFB107B, DEFB125, DENND1B, DENND2B, DENND5A, DES, DFFA, DGAT1, DGKG, DGKH, DGUOK, DHPS, DHRS3, DHRS7, DHX15, DKC1, DKK1, DLG1, DLG5, DLGAP5, DLK1, DLX6, DMD, DMWD, DNAJB2, DNAJB6, DNAJC10, DNAJC17, DNAJC6, DNAJC9, DNALI1, DNM2, DNPEP, DOHH, DOK4, DONSON, DPEP1, DPEP2, DPP4, DRAP1, DRC3, DSCC1, DTL, DTX1, DTYMK, DUSP10, DUSP14, DUSP15, DUSP22, DUSP5, DUSP6, DUSP8, DUT, DVL1, DVL2, DYNLL1, DYRK1A, E2F5, EBF1, ECH1, ECHDC2, ECHDC3, EDF1, EEF1A2, EEF2, EEIG1, EFNB1, EFNB3, EGFR, EGR1, EGR2, EHD1, EHHADH, EID1, EIF2AK2, EIF2AK3, EIF2S2, EIF4A3, EIF4E, EIF4G2, ELAPOR1, ELF2, ELK1, ELMO1, ELOF1, ELOVL2, ELOVL4, ELOVL5, ELP2, ELP4, EMC4, EMC6, EMID1, EMP1, EMP3, ENAH, ENDOD1, ENO1, ENPEP, ENTPD1, EOMES, EPB41L3, EPB41L4A, EPB41L4B, EPB41L5, EPHA2, EPHB2, EPHB3, EPHX1, EPM2AIP1, ERCC1, ERCC5, ERCC6, ERCC6L, ERI1, ERO1A, ESD, ETNK1, ETNK2, ETS1, ETS2, ETV1, ETV7, EVI5, EVX2, EXD2, EXOC3, EXOSC4, EXTL3, F3, F7, FABP4, FAF1, FAH, FAHD2A, FAM107B, FAM111B, FAM171A1, FAM20C, FAM3B, FAN1, FASLG, FASN, FAT4, FAU, FBL, FBLIM1, FBN1, FBN2, FBXL16, FBXL2, FBXO21, FBXO41, FBXW10B, FBXW8, FCER1G, FCGRT, FCMR, FDFT1, FEN1, FER1L6, FERMT3, FGD1, FGF10, FGF17, FGF19, FGF2, FGF20, FGF22, FGF3, FGF4, FGF6, FGF7, FGF9, FGFR1, FGFRL1, FGL1, FHIT, FHL1, FHL2, FIRRM, FKBP1A, FKBP5, FLI1, FLT1, FMOD, FN1, FNDC3A, FOLR1, FOS, FOSB, FOSL1, FOXA1, FOXC2, FOXM1, FOXO4, FPR1, FRMD4B, FRMD8, FRS2, FSCN3, FTMT, FUCA1, FUCA2, FUT5, FYN, FZD1, FZD10, FZD2, FZD4, FZD7, G6PC2, G6PD, GABARAPL1, GABRA1, GABRP, GABRR1, GADD45A, GADD45G, GALNS, GALNT10, GAP43, GAPDH, GARIN3, GART, GAS1, GAS2, GAST, GATA1, GATA2, GBP1, GBX2, GC, GCDH, GCG, GCGR, GCNT1, GDF10, GDI2, GFI1, GFPT1, GFPT2, GGA1, GGT1, GHRL, GID4, GINS2, GINS3, GINS4, GIPC1, GJA1, GJB2, GJB3, GJB6, GLP1R, GLS, GLT8D1, GLUD2, GLUL, GLYR1, GM2A, GMDS, GMNN, GMPR, GNA13, GNA15, GNAI1, GNAI2, GNAL, GNB1, GNB2, GNB3, GNB4, GNE, GNG11, GNG12, GNG2, GNG4, GNG5, GNG8, GNL3, GNS, GOLGA1, GOLPH3L, GOLT1B, GORASP2, GOSR2, GPA33, GPD1, GPI, GPM6A, GPR171, GPR18, GPX2, GPX7, GPX8, GRAMD1C, GRB10, GRB2, GREB1, GREM1, GRIA1, GRINA, GRM6, GRSF1, GSDMB, GSDME, GSN, GSPT1, GSPT2, GSR, GSTA1, GSTA4, GSTK1, GSTM1, GSTP1, GTF2A2, GTF2E2, GTF2F1, GTF2H2, GTF2H4, GTPBP1, GUCY1A1, GYPC, GZMB, H1-0, H1-10, H1-7, H2AC6, H2AC8, H2AZ1, H2AZ2, H2BC14, H2BC21, H2BC9, H3-3A, H4C5, H4C9, HACD1, HADH, HAGHL, HAUS6, HBEGF, HBG1, HBP1, HBZ, HCAR3, HCCS, HCFC1, HCLS1, HDAC10, HDAC3, HDAC6, HDAC9, HELZ, HELZ2, HEPH, HEY2, HGD, HIBCH, HIC2, HINT1, HINT3, HIP1, HIPK2, HLA-B, HLA-DPA1, HLA-DPB1, HLA-DQA1, HLA-DQB1, HLA-DRB1, HLA-DRB4, HLA-E, HMCES, HMGB2, HMGCR, HMGCS1, HMGCS2, HMGN3, HMGXB4, HMOX1, HNMT, HNRNPA0, HNRNPA1, HNRNPA2B1, HNRNPD, HNRNPF, HNRNPH1, HNRNPU, HOOK1, HOOK3, HOPX, HOXA1, HOXB3, HOXB6, HP1BP3, HRAS, HRH1, HS3ST3B1, HSD17B12, HSD17B6, HSP90AB1, HSPA1A, HSPA2, HSPA4L, HSPA8, HSPG2, HTATIP2, HTR1B, HTR2B, HTR4, HYAL1, HYOU1, HYPK, ICAM1, ICAM2, ID2, ID3, ID4, IDE, IDH2, IDH3A, IDUA, IER3, IFI30, IFI35, IFI44L, IFIH1, IFIT1, IFIT2, IFITM1, IFNA10, IFNA14, IFNAR1, IFNAR2, IFNB1, IFNE, IFNG, IFNGR1, IFNGR2, IFRD1, IFT52, IGF1, IGF2, IGFBP3, IGFBP4, IGFBP7, IGSF1, IGSF3, IKBKB, IKZF3, IL10, IL11, IL12A, IL13RA1, IL13RA2, IL15, IL18, IL18R1, IL1B, IL1RAP, IL2, IL22RA1, IL24, IL27RA, IL2RA, IL36A, IL36R, IL40, IL4R, IL5, IL6, IL6ST, IMPDH2, INCENP, INHBA, INMT, INPP1, INPP5D, INPPL1, INSM1, IQCH, IQGAP1, IQSEC1, IRAK2, IREB2, IRF1, IRF2, IRF2BPL, IRF3, IRF4, IRF7, IRF9, IRGM, IRS1, IRS2, IRX3, ISG15, ISL1, ISLR, ITGA11, ITGA2B, ITGA6, ITGA7, ITGA9, ITGAL, ITGAX, ITGB1, ITGB2, ITGB3, ITGB4, ITGB5, ITGB7, ITK, ITM2A, ITM2B, ITPA, ITPKA, ITPKB, ITPKC, ITPR1, IZUMO4, JAG1, JAG2, JAK1, JAK2, JAM2, JAM3, JAZF1, JCHAIN, JMJD1C, JOSD1, JUNB, JUND, JUP, KAT2A, KAT2B, KAT5, KCNA1, KCNA5, KCND2, KCNF1, KCNG4, KCNH2, KCNJ16, KCNJ5, KCNJ9, KCNK2, KCNQ2, KCNT2, KCNU1, KCNV1, KCP, KDELR2, KDM5A, KDR, KEAP1, KHDRBS3, KIF14, KIF15, KIF16B, KIF17, KIF2C, KIF4A, KIF4B, KIF5B, KIF5C, KIFC1, KITLG, KLF1, KLF3, KLHL21, KLHL6, KLK15, KLK7, KLRC2, KLRF1, KMO, KNG1, KPNA1, KPNB1, KRAS, KRT13, KRT14, KRT16, KRT17, KRT18, KRT7, KRT80, KXD1, KYAT3, KYNU, LAD1, LAMA4, LAMB1, LAMB2, LAMP2, LAMP5, LAPTM4B, LBX2, LCMT1, LCP1, LCP2, LDAH, LDHB, LDHD, LDLR, LEPR, LFNG, LGALS1, LGALS14, LGALS3BP, LHFPL6, LHX1, LHX2, LIFR, LIG1, LIG3, LILRB1, LIMK1, LLGL2, LMAN1, LMNA, LMNB1, LMO2, LMOD1, LONRF3, LOX, LPCAT4, LPIN1, LPL, LPP, LRMDA, LRP1, LRP2, LRP4, LRRC23, LRRC8C, LSM2, LST1, LTB, LTBP2, LTBP3, LTF, LTK, LY6D, LY75, LY9, LY96, LYN, MACROD2, MAD2L2, MAF, MAFB, MAFF, MAGEA11, MAGEH1, MAGOH, MAL, MAMDC2, MAP10, MAP1B, MAP1LC3A, MAP2K1, MAP2K3, MAP2K4, MAP2K6, MAP2K7, MAP3K1, MAP3K2, MAP3K5, MAP3K7, MAP4K1, MAP4K4, MAP6, MAP7, MAPK1, MAPK10, MAPK12, MAPK3, MAPK6, MAPK8, MAPK9, MAPKAP1, MAPKAPK3, MAPRE1, MARCKS, MARCKSL1, MARK3, MARVELD3, MAST1, MAT1A, MAT2A, MATR3, MBD1, MBNL2, MCC, MCF2L, MCL1, MCM2, MCM4, MCM8, MCTP1, MDH1, MDM2, ME1, MECOM, MED21, MED6, MED7, MED8, MEDAG, MEF2A, MEF2C, MELK, MELTF, MERTK, MFAP2, MGAT3, MGP, MICU1, MINK1, MIS18BP1, MITF, MKI67, MLLT11, MME, MMP1, MMP11, MMP2, MMRN1, MMUT, MOB1B, MOK, MOXD1, MPHOSPH6, MPO, MPPED1, MPPED2, MPRIP, MPV17, MRE11, MRM1, MRPL36, MRPL37, MRPL38, MRPL40, MRPS14, MRPS6, MS4A4A, MS4A6A, MSH5, MSMO1, MSRB3, MT-ATP6, MT-ND3, MT-ND6, MT1A, MT1X, MT3, MTARC1, MTCH2, MTCP1, MTDH, MTERF2, MTHFD2, MTMR7, MTOR, MTSS1, MUC20, MUC4, MVD, MX1, MXI1, MYADM, MYB, MYBL2, MYEF2, MYH14, MYL11, MYLIP, MYLK, MYO10, MYO5B, N4BP1, N4BP2L2, NACA, NAMPT, NANOG, NAP1L1, NBEA, NBR1, NCAM1, NCAPD2, NCAPH, NCDN, NCK1, NCOA2, NCOR2, NCR2, NDC80, NDRG1, NDUFA1, NDUFB5, NDUFB7, NDUFS2, NDUFS3, NEBL, NECTIN3, NEFH, NEFL, NEK2, NEK4, NELFE, NELL1, NELL2, NEO1, NET1, NEU1, NF1, NF2, NFAT5, NFATC2, NFATC2IP, NFATC4, NFE2L1, NFE2L2, NFKB1, NFKB2, NFKBIA, NFYA, NFYC, NGEF, NGFR, NIBAN2, NID2, NINJ1, NKG7, NKX2-1, NLRP1, NLRP10, NMB, NME1, NME2, NME4, NMI, NMU, NNMT, NNT, NOD2, NOL3, NOLC1, NOMO1, NOS1, NOS3, NOTCH3, NOX1, NOXRED1, NPAT, NPEPPS, NPFFR2, NPM1, NPPB, NPR1, NPY1R, NR0B1, NR1D1, NR1D2, NR2F2, NR3C1, NR4A2, NR5A1, NRAS, NRCAM, NREP, NRG2, NRIP1, NRP1, NRP2, NSD2, NSG1, NSG2, NSL1, NSUN6, NT5DC3, NTAN1, NTRK1, NTSR1, NUCLEOLIN, NUF2, NUMA1, NUMB, NUP42, NUP62, NUP85, NXT2, OAS2, OASL, OCRL, ODAM, ODC1, OLFM1, OLFM2, OLFML3, OMG, OR11L1, OR5AR1, OR7G1, ORC2, ORC3, ORC4, OSBP2, OSBPL2, OSR1, OSTF1, OTUD5, OXCT2, OXLD1, P2RX5, P3H1, P4HA1, PACSIN1, PAFAH1B1, PAIP2B, PAK4, PAK5, PAK6, PALM3, PARD3, PARL, PARP2, PATL2, PAX2, PBX3, PCARE, PCDH20, PCDH7, PCDH9, PCDHB4, PCDHGA11, PCDHGC5, PCGF5, PCLAF, PCM1, PCNA, PCTP, PDCD4, PDE10A, PDE1B, PDE4A, PDE4C, PDE4DIP, PDGFA, PDGFRA, PDK4, PDLIM3, PDLIM5, PDP2, PDPK1, PDXK, PEG10, PEX11A, PEX16, PF4, PFDN5, PFKFB4, PFKM, PGAM1, PGK1, PHF1, PHF11, PHF8, PHKA1, PHKA2, PHLDA1, PHOX2A, PHYH, PI15, PI4K2B, PIAS2, PIAS3, PIDD1, PIGC, PIGF, PIGR, PIK3C2A, PIK3C2B, PIK3CA, PIK3CB, PIK3CD, PIK3CG, PIK3R1, PIK3R2, PIK3R3, PIK3R5, PIMREG, PIP5K1A, PITPNB, PITX3, PKMYT1, PKP2, PLA2G12B, PLA2G2D, PLA2G2E, PLA2G4A, PLA2G4E, PLA2G5, PLA2G7, PLAAT1, PLAAT4, PLAT, PLAU, PLCB2, PLCG1, PLD1, PLD3, PLD4, PLEC, PLEK, PLGRKT, PLIN1, PLIN2, PLK2, PLK3, PLK4, PLOD2, PLP2, PLPP1, PLPP3, PLSCR4, PLTP, PLXNA1, PLXND1, PMF1, PMM2, PMP22, PMPCB, PNLIPRP2, PNP, PODXL2, POLA2, POLD2, POLD4, POLE2, POLR1D, POLR2B, POLR2C, POLR2F, POLR2G, POLR2H, POLR2I, POLR2K, POLR2L, POLR3B, POLR3E, POLR3F, PON2, POPDC3, POR, POU3F3, PPARA, PPARD, PPCDC, PPFIBP1, PPID, PPIF, PPL, PPM1A, PPM1D, PPM1G, PPP1CB, PPP1R15A, PPP1R35, PPP1R9A, PPP3CA, PPP3CB, PPP5C, PPP6C, PRCP, PRDM1, PRDX1, PRDX2, PRDX4, PRELID2, PRIM1, PRKACA, PRKACB, PRKAG1, PRKAR1A, PRKAR1B, PRKAR2A, PRKAR2B, PRKCA, PRKCD, PRKD3, PRKDC, PRKX, PRLR, PRMT5, PROCR, PROS1, PRP4K, PRR3, PRR5, PRRX2, PRSS12, PRSS2, PRTG, PRUNE1, PRX, PRXL2A, PSAP, PSAT1, PSD4, PSENEN, PSG6, PSMA2, PSMB10, PSMB2, PSMB3, PSMB6, PSMB7, PSMB9, PSMC1, PSMC2, PSMC3, PSMC4, PSMC5, PSMC6, PSMD1, PSMD2, PSMD3, PSMD4, PSME4, PSPH, PTBP3, PTEN, PTGER3, PTGER4, PTH2R, PTHLH, PTK2, PTK2B, PTPN11, PTPN12, PTPN21, PTPN22, PTPN3, PTPN6, PTPN7, PTPRZ1, PTTG1, PTTG1IP, PTTG2, PTX3, PUDP, PUM3, PXDN, PYCR1, PYGL, QSOX1, QTMAN, RAB18, RAB20, RAB26, RAB2A, RAB2B, RAB31, RAB38, RAB3GAP1, RAB5B, RAB6A, RAB6B, RAC1, RAC2, RACK1, RAD1, RAD17, RAD18, RAD51, RAD51AP1, RAD51B, RAD54L2, RAD9A, RAE1, RAF1, RALBP1, RALGDS, RAMP2, RANBP1, RAP1A, RAP1B, RAP2B, RAPGEF1, RARA, RARRES1, RARS1, RASAL2, RASGRF2, RASGRP1, RASGRP2, RASGRP3, RASSF2, RB1, RBBP4, RBBP8, RBCK1, RBM15, RBM47, RBM5, RBM7, RBMS1, RBMS3, RBMX, RBP1, RBP2, RCAN1, RCC1, RCN3, RCSD1, RDH11, RDH5, RECK, RECQL4, RELA, REPS1, REV3L, RFNG, RFT1, RGCC, RGL2, RGL3, RGS14, RGS17, RGS2, RGS4, RGS5, RGS7BP, RGS9BP, RHEB, RHOA, RHOB, RHOBTB1, RHOBTB2, RNASE1, RNASE7, RNASEH2A, RNASET2, RNF10, RNF114, RNF19B, RNF2, RNF24, RNMT, ROCK1, ROCK2, ROR2, RPA1, RPA2, RPA3, RPA4, RPL10L, RPL11, RPL13A, RPL23A, RPL24, RPL26L1, RPL27A, RPL29, RPL3, RPL32, RPL34, RPL35, RPL6, RPL8, RPLP0, RPN1, RPP30, RPS13, RPS19, RPS24, RPS27A, RPS6, RPS6KA1, RPS6KA2, RPS6KA3, RPS6KA4, RPS7, RPS8, RPTOR, RRAD, RRAGD, RRAS2, RSU1, RTN1, RTN4, RUMY2, RUNX1, RUNX2, RUNX3, RXRA, RXRG, RXYLT1, S100A1, S100A16, S100A2, S100A4, S100A9, S100G, S1PR1, SAA1, SAMD4A, SAP30, SAP30L, SARDH, SAT1, SATL1, SBF1, SBNO1, SBNO2, SC5D, SCAF11, SCARB2, SCG2, SCGB3A1, SCHIP1, SCN2B, SCP2, SCRN1, SCTR, SDC3, SDC4, SDF2L1, SDHAF1, SEC23B, SEC24D, SELENOP, SELL, SEMA3C, SEMA4A, SENP6, SEPSECS, SEPTIN6, SEPTIN7, SERBP1, SERINC1, SERPINA1, SERPINB1, SERPINB2, SERPINB4, SERPINB5, SERPINB6, SERPINB9, SERPINC1, SERPINE1, SERPINE2, SERPING1, SERTAD2, SESN2, SF3A2, SF3B3, SFI1, SFPQ, SFRP2, SFRP5, SFTPB, SGCB, SGCD, SGK1, SGO1, SGPP1, SH2B1, SH2D1A, SH3BP4, SH3GL1, SH3GL2, SH3GLB1, SH3YL1, SHB, SHCBP1, SHCBP1L, SHE, SHH, SHISA3, SIDT2, SIKE1, SIRPA, SIX6, SKP1, SLBP, SLC10A6, SLC11A2, SLC16A1, SLC19A1, SLC19A2, SLC1A3, SLC1A4, SLC1A5, SLC24A5, SLC25A1, SLC25A24, SLC25A37, SLC25A4, SLC25A42, SLC25A5, SLC26A2, SLC29A1, SLC2A1, SLC2A10, SLC2A2, SLC2A4, SLC31A1, SLC31A2, SLC35B1, SLC38A1, SLC39A14, SLC43A1, SLC43A3, SLC47A1, SLC4A1AP, SLC4A5, SLC51A, SLC5A6, SLC61A1, SLC67A1, SLC6A1, SLC6A2, SLC7A5, SLC7A6, SLC7A7, SLCO1B3, SLF2, SLIT2, SLITRK1, SLPI, SMAD2, SMAD3, SMAD4, SMAD5, SMAD7, SMARCA4, SMARCC1, SMARCD2, SMC2, SMC4, SMC5, SMC6, SMG1, SMIM5, SMO, SNAI1, SNAPC1, SNCAIP, SND1, SNRK, SNRNP200, SNRPD2, SNRPD3, SNRPF, SNX1, SNX19, SNX9, SOAT1, SOD1, SOD2, SORL1, SOS1, SOST, SOX11, SOX4, SOX9, SP1, SPACA6, SPACA7, SPAG9, SPATA18, SPC24, SPHK1, SPHK2, SPI1, SPIC, SPINK7, SPINT2, SPON2, SPOP, SPP1, SPRR2F, SPSB2, SPSB4, SPTLC1, SQSTM1, SRC, SRD5A1, SREK1, SRF, SRGN, SRM, SRRM1, SRRM2, SRSF1, SRSF10, SRSF11, SRSF2, SRSF3, SRSF5, SRSF6, SRSF7, SRSF8, SRSF9, SSBP1, SSR1, SSR3, ST14, ST3GAL1, ST3GAL3, ST3GAL4, ST3GAL5, ST6GAL1, ST6GALNAC6, STAG1, STAG2, STAG3, STARD13, STARD3, STAT3, STAT5A, STAT5B, STC1, STEAP1, STK11IP, STK38, STK38L, STK4, STOM, STRN, STUB1, STX16, STX3, STXBP1, STXBP2, SUCLG1, SUFU, SULF1, SULT1B1, SUN2, SVIL, SYCN, SYCP2, SYK, SYNCRIP, SYNDIG1L, SYNE3, SYNGR1, SYNJ1, SYT1, SYT10, SYTL3, TAB1, TAB3, TAF1C, TAF5, TAGLN, TAGLN2, TAOK3, TAPBP, TARS1, TBC1D16, TBC1D4, TBC1D5, TBC1D9, TBL1X, TBL1XR1, TBP, TBPL1, TBX3, TBXA2R, TCEA1, TCEA2, TCF3, TCF4, TCF7, TCF7L2, TCIM, TCIRG1, TCN2, TCP11, TDO2, TDRKH, TDRP, TEC, TECR, TEK, TENT4A, TERT, TES, TEX12, TEX15, TF, TFAP2C, TFDP1, TFF3, TFG, TFPI, TFPI2, TFRC, TGFB1, TGFB1I1, TGFB2, TGFB3, TGFBR1, TGFBR2, TGIF1, TGM1, THBD, THBS1, THBS2, THOC1, THRA, THY1, TIE1, TIFA, TIMM17B, TIMM23, TIMP2, TIMP3, TIPARP, TJP1, TKFC, TKT, TLE1, TLE3, TLN1, TLR2, TLR5, TM4SF1, TM6SF2, TMCC1, TMEM106B, TMEM109, TMEM114, TMEM140, TMEM147, TMEM176B, TMEM200B, TMEM243, TMEM70, TMEM80, TMEM94, TMEM97, TMOD1, TMPO, TMPRSS6, TMX4, TNC, TNFAIP2, TNFAIP3, TNFRSF10B, TNFRSF12A, TNFRSF13C, TNFRSF18, TNFRSF1A, TNFSF11, TNFSF14, TNFSF4, TNK2, TNNC1, TNNI3, TNP2, TNS1, TNS3, TOMM34, TOMM40, TOP2A, TOR4A, TP53, TP53INP1, TPBG, TPI1, TPM1, TPM3, TPT1, TRADD, TRAF1, TRAF3IP2, TRAF5, TRAF6, TRAIP, TRANK1, TRIAP1, TRIB1, TRIB2, TRIB3, TRIM24, TRIM25, TRIM26, TRIM33, TRIP4, TRPC3, TSC2, TSC22D1, TSC22D3, TSHZ3, TSLP, TSPAN1, TSPAN2, TSPAN31, TSPAN5, TSPAN7, TSPAN8, TSPO, TSPYL5, TSR1, TTC28, TUBA1A, TUBA4A, TUBB, TUBG2, TUFT1, TUSC3, TXK, TXNL4A, TYW1, UBA6, UBB, UBE2D1, UBE2E3, UBE2G1, UBE2J1, UBE2L3, UBE2L6, UBE2M, UBE2N, UBE2T, UBE2V2, UBFD1, UBQLN1, UCK2, UCP2, UGT1A1, UGT1A4, UGT2B15, UGT2B17, UGT2B4, UGT2B7, ULBP2, UNC13D, UNG, UPB1, UPF3B, UQCRC2, USE1, USF1, USF3, USP1, USP14, USP18, USP22, USP3, USP34, USP5, UTY, UXT, VAMP2, VAMP3, VAMP8, VARS1, VASH1, VCAN, VCL, VCP, VDAC1, VDAC3, VDR, VEGFA, VEGFD, VIM, VOPP1, VPS35L, VPS4B, VRK2, VWA5A, WARS2, WDR4, WDR47, WDR5, WDR91, WEE1, WIPF1, WIPF3, WNT7A, WSB1, WWC1, WWOX, XCL1, XDH, XPC, XPNPEP1, XPO6, XRCC2, XRCC6, XYLT1, YBX1, YPEL3, YPEL5, YTHDC1, YWHAB, YWHAE, YWHAG, YWHAH, YWHAQ, YWHAZ, ZAP70, ZBED8L, ZBTB1, ZBTB12, ZBTB18, ZBTB20, ZBTB8A, ZC3H12C, ZCCHC24, ZCCHC9, ZEB1, ZFAND5, ZFP42, ZFPM1, ZFYVE26, ZMAT3, ZMIZ1, ZMPSTE24, ZNF106, ZNF141, ZNF143, ZNF148, ZNF180, ZNF212, ZNF281, ZNF292, ZNF32, ZNF34, ZNF358, ZNF367, ZNF395, ZNF441, ZNF492, ZNF496, ZNF511, ZNF516, ZNF521, ZNF544, ZNF572, ZNF599, ZNF711, ZNF747, ZNF780B, ZRANB2, ZXDB, ZYX
